Paper: PMC9596724
Gene lists read by software from the paper's tables and supplementary files (Rummagene). Names were converted to human gene symbols, whatever the organism studied; row order is not kept.

Column: 41598_2022_22925_MOESM2_ESM.xlsx-common_GENE_between_total_lit-LiteratureGene_only
Caption: Supplementary Information
Genes (234): ABI2, ACP5, AMER1, ANGEL2, APC, ARPC5, AURKA, AXIN2, AXL, BARX2, BAX, BCL2, BCL2L1, BHLHE40, BLCAP, BMP4, BMP7, BRAF, BRCA1, BRCA2, BSG, CARS1, CASP1, CASP4, CASP8, CCL5, CCND1, CCNE1, CCNO, CD59, CD70, CD81, CD9, CDA, CDC20, CDC25A, CDH13, CDH6, CDK1, CDK2, CDK5, CDK6, CDKN1A, CDKN1C, CDKN2A, CDKN2B, CHD7, CIDEB, CITED1, CLDN1, CLDN6, CLINT1, CLPB, COL4A1, COL4A2, CORO1A, CPVL, CTCF, CTCFL, CTNNA1, CTNNB1, DCLRE1A, DDR2, DDX24, DICER1, DLK1, DNMT3A, DSP, DUOX1, E2F3, ECPAS, EGFR, ELN, ERBB2, EVPL, FAS, FGF2, FGF8, FGFBP1, FGFR1, FN1, FOSL1, FOXC1, FOXM1, FYRD1, FZD3, G0S2, GAS1, GOLPH3, GPC3, GRHL2, HBEGF, HDAC7, HGF, HIPK1, HNF4A, HOXA11, HOXA3, HOXA4, HOXA5, HOXA6, HOXC9, HPGD, HSPA4, HUS1, ID1, ID4, IFNAR2, IGF1R, IGFBP2, IGFBP4, IL6, ING1, IRF6, ITGA2, KLHL42, KNTC1, LDB1, LGALS4, LRP1, LRP2, LTF, MAP2K1, MAP4K4, MAPK7, MAPK8IP1, MCL1, MCM2, MEIS2, MEOX1, MEST, MET, MIER1, MIF, MLF1, MMP14, MMP2, MPP2, MRE11, MSH3, MTDH, MYC, MYCN, NCAPH, NCOA6, NES, NGFR, NKRF, NOL10, NOS3, NOTCH1, NTRK1, NTRK2, OLFM2, ORC5, P2RY1, PARP12, PAX2, PAX4, PAX8, PCNA, PDGFA, PHB1, PHLDA2, PKP4, POU5F1, PPP1R15B, PPP1R9B, PRG2, PRKD3, PRRG4, PSMB2, PSMC2, RAB3GAP2, RASSF1, RGS16, RHOB, RNF11, RNF8, RPS27L, RRM2, RTL1, SACK1D, SALL4, SCGB3A1, SCML2, SET, SFRP1, SLC67A1, SMARCB1, SOD1, SOD3, SORCS2, SPC25, SPP1, SPRY4, STAT1, STK10, STMN1, STRA6, SUGP1, SUPT5H, TCIRG1, TESK1, TGFBR2, THBS1, TIMP1, TIMP3, TMEFF1, TMEM63A, TNFRSF10A, TNFRSF10B, TNFRSF21, TP53, TP73, TRADD, TRAF4, TRIM14, TRIM28, TTN, UBAP1, UBLCP1, USP3, UTP15, VPS28, WASF3, WNT5B, WT1, WWP1, YAP1, YY1, ZEB1, ZNF205, ZSWIM8

Column: 41598_2022_22925_MOESM2_ESM.xlsx-common_GENE_between_total_lit-GSE66405_only
Caption: Supplementary Information
Genes (788): A1CF, ABAT, ABCB1, ABCC2, ACADL, ACADSB, ACAT1, ACE2, ACMSD, ACOT11, ACP3, ACSF2, ACSL1, ACSM2B, ACSM3, ACSS1, ACY1, ACY3, ADA, ADD2, ADGRF5, ADGRV1, ADH6, AFF3, AFM, AFP, AGMAT, AGXT2, AIF1L, AK4, AKR7A3, ALB, ALDH1L1, ALDH4A1, ALDH6A1, ALDH8A1, ALDOB, AMBP, ANGPTL3, ANK3, ANKRD2, ANPEP, ANTXR1, ANXA9, AOX1, AP1M2, APBA2, APOC1, APOH, APOM, AQP2, AQP3, AQP6, AQP7, ARG2, ARHGEF16, ARHGEF28, ARL4D, ASB15, ASB9, ASPA, ASPG, ASPM, ASS1, ATP12A, ATP1A1, ATP1A4, ATP1B1, ATP6V0A4, ATP6V0D2, ATP6V1B1, ATP6V1G3, AVPR1A, AZGP1, B4GALNT4, BAIAP2L2, BBOX1, BDH1, BDKRB2, BHMT2, BLM, BLNK, BMPER, BSND, BSPRY, C1QB, CA10, CA12, CA2, CA4, CABP1, CACNA1G, CALB1, CAPN12, CAPN13, CASR, CASZ1, CBX2, CBX7, CCDC136, CCDC3, CCDC80, CCDC88A, CD276, CD79A, CDC45, CDC50B, CDCA2, CDCA5, CDCA7, CDCA8, CDH11, CDH16, CDH2, CDHR5, CDKL1, CDKN3, CEACAM1, CENPA, CENPE, CENPF, CENPU, CENPW, CEP170, CEP55, CERS1, CGN, CGNL1, CHCHD10, CHDH, CHST1, CISH, CKB, CKMT1A, CKMT2, CLCN5, CLCNKA, CLCNKB, CLDN14, CLDN16, CLDN19, CLDN2, CLDN7, CLDN8, CLEC18B, CLEC3B, CLIC5, CLMN, CLNK, CLRN3, CLTRN, CMTM3, CMTM4, CNTNAP2, CNTNAP3B, COBL, COBLL1, COL13A1, COL14A1, COL1A1, COL2A1, COL3A1, COL4A3, COL4A4, COL6A2, COL6A6, COLEC12, COMTD1, CPEB4, CPT1A, CPT1C, CPXM1, CRHBP, CRIPTO, CRYAB, CRYL1, CRYM, CRYZ, CTXN3, CUBN, CWH43, CXCL14, CXCR4, CYB5A, CYFIP2, CYP24A1, CYP2B6, CYP3A7, CYP4A11, CYP4A22, CYP4F3, CYP8B1, CYS1, CYSTM1, DAO, DCDC2, DCXR, DDAH1, DDC, DEFB1, DHDH, DHRS4L2, DIO1, DMGDH, DMTN, DNASE1, DNASE1L3, DPYS, DPYSL4, DTL, DUSP9, E2F2, E2F7, ECHS1, EFHD1, EHF, EHHADH, ELF5, ELMO3, ELOVL2, ELOVL7, EMCN, EMX1, ENAH, ENC1, EPB41L4B, EPHX2, EPS8L2, ERBB4, ERICH4, ERP27, ESRP2, ESRRA, ETNK2, ETV1, EXPH5, F11, F2RL1, FA2H, FABP1, FABP3, FABP5, FAIM2, FAM110C, FAM151A, FAM3B, FANCA, FBLIM1, FBLN1, FBN2, FBXO2, FCN3, FGD4, FGF1, FGF9, FKBP10, FKBP7, FMO1, FMO4, FMO5, FMOD, FOLR1, FOLR2, FOLR3, FOXI1, FOXQ1, FRMD3, FSCN1, FTCD, FUT6, FXYD2, FXYD3, FXYD4, FZD7, G6PC1, GABARAPL1, GAD1, GADD45A, GAL3ST1, GALNT14, GATA2, GATA3, GATM, GCGR, GDA, GDF1, GDF15, GGACT, GGT1, GGT6, GGTLC1, GGTLC2, GINS2, GJC1, GLDC, GLI2, GLI3, GLIPR1, GLIPR2, GLRX, GLS, GLYAT, GOLT1A, GOT1, GP2, GPC2, GPC5, GPD1, GPR160, GPRC5B, GPX3, GRAMD1C, GRB14, GRID2IP, GSTA2, GSTA5, GSTM3, GTSE1, GXYLT2, H2AC13, H2AC17, H2BW2, H3C10, H3C15, H3C2, H3C4, HAAO, HAO2, HAPLN3, HAS2, HEPACAM2, HGD, HJURP, HK2, HLF, HMCN1, HMGCS2, HOGA1, HPD, HPN, HRG, HS6ST2, HSPA12A, HTR2B, HYAL1, IDNK, IHH, IL13RA2, IMPA2, INPP5J, IQGAP3, IRX1, IRX2, IRX5, ISLR, ITGB3, ITGB6, ITGB8, ITLN1, IYD, KCNG1, KCNH6, KCNIP4, KCNJ1, KCNJ10, KCNJ13, KCNJ15, KCNJ16, KCNJ3, KCNK2, KCNK5, KCNQ1, KDF1, KHK, KIF12, KIF13B, KIF14, KIF15, KIF16B, KIF1A, KIF26B, KIF2C, KIF4A, KL, KLHL3, KLK1, KMO, KNG1, KRTAP19-8, KRTAP5-8, L1CAM, LAD1, LAMP5, LDHD, LGALS1, LGALS2, LGSN, LHFPL2, LHX1, LIPC, LLGL2, LMNB1, LMNTD2, LNX1, LOXL2, LPIN3, LRATD2, LRFN5, LRRC17, LRRN1, LSP1, LTBP1, LY6H, LZTS1, LZTS3, MACC1, MAGED4B, MAGEL2, MAGIX, MAL, MAL2, MAOB, MAP7, MAPT, MARCKS, MARCKSL1, MARVELD1, MCCD1, MDK, MECOM, MELK, MEX3B, MFAP2, MFAP3L, MIA2, MIOX, MKI67, MLLT11, MLXIPL, MME, MMP11, MMP23B, MMP24, MND1, MOGAT1, MPC1, MPPED2, MRC2, MS4A4A, MSRA, MT1A, MT1B, MT1E, MT1F, MT1G, MT1H, MT1M, MT1X, MTURN, MUC15, MUC20, MUC6, MYB, MYL3, MYOM3, NAPSA, NAT8, NCCRP1, NDC80, NDRG1, NEBL, NEDD4L, NELL1, NFATC4, NHERF4, NMU, NPHS1, NPHS2, NPNT, NPR3, NPTX2, NQO2, NR0B2, NR1H4, NR1I3, NTM, NTN4, NTNG1, NUAK2, NUSAP1, OGDHL, OIP5, OLFM4, OLFML2B, OLIG1, OR5L2, OVOL1, OVOL2, OXER1, PALM3, PANK1, PAQR5, PARD6B, PBLD, PCCA, PCDH1, PCDH18, PCK1, PCK2, PCLAF, PCOLCE2, PCP2, PDE10A, PDE8B, PDGFRL, PDLIM3, PDZK1, PDZK1IP1, PEBP1, PEPD, PERP, PGF, PHYH, PI16, PIANP, PIF1, PIGR, PIPOX, PLA2G7, PLA2R1, PLCD4, PLCL1, PLEKHA5, PLG, PLIN4, PLIN5, PNP, PNPLA3, PODXL, PPARA, PPARGC1A, PPP1R18, PPP1R1A, PRAME, PRC1, PRDM16, PRKCB, PROC, PRODH2, PROM2, PRR15L, PRR35, PRSS8, PTGER1, PTGER3, PTGFR, PTGFRN, PTGIS, PTGS1, PTH1R, PTPRO, PTPRQ, PTTG1, PTTG2, PVALB, PXDN, PYCR1, RAB11FIP5, RAB3IP, RAD51, RALYL, RANBP3L, RAPGEF3, RASAL1, RASD1, RASSF2, RBKS, RBM47, RBP4, RBP5, RCAN2, RDH12, REEP6, REN, RETREG1, RGN, RGS4, RHBG, RHCG, RHPN2, RNF152, RNF175, RNF183, RNF186, ROR2, RORC, RRAD, RSPO3, S100A14, S100A2, S100A6, SACK1B, SACS, SAMD12, SCD, SCD5, SCG5, SCGB1D1, SCGB1D2, SCIN, SCNN1A, SCNN1B, SCNN1G, SDC4, SERPINA5, SERPINA6, SFRP2, SGK2, SH3GL2, SHANK2, SHMT1, SIAE, SIM1, SKA3, SLC12A1, SLC12A3, SLC13A1, SLC13A3, SLC16A12, SLC16A4, SLC16A5, SLC16A7, SLC16A9, SLC17A1, SLC17A3, SLC19A3, SLC1A1, SLC22A11, SLC22A12, SLC22A13, SLC22A6, SLC22A7, SLC22A8, SLC23A1, SLC23A3, SLC25A23, SLC25A4, SLC26A4, SLC26A7, SLC26A9, SLC27A2, SLC28A1, SLC30A2, SLC30A3, SLC34A1, SLC34A3, SLC36A2, SLC38A11, SLC39A5, SLC3A1, SLC44A3, SLC44A4, SLC47A1, SLC47A2, SLC4A1, SLC4A11, SLC4A4, SLC4A9, SLC52A3, SLC5A10, SLC5A11, SLC5A2, SLC5A3, SLC6A12, SLC6A13, SLC6A19, SLC7A11, SLC7A7, SLC7A9, SLC8A1, SLCO4C1, SMIM24, SMIM5, SMTNL2, SNCAIP, SORD, SOST, SOSTDC1, SOWAHA, SOX11, SOX6, SPINK1, SPINT1, SPNS2, SPR, SPTBN2, SPTLC3, SPX, SSTR2, ST6GAL2, ST8SIA4, SUGCT, SULT1C2, SUSD2, SYNE2, SYT1, SYT13, TACSTD2, TCEA3, TCF4, TEK, TET1, TFAP2B, TFCP2L1, TGFB3, THSD7A, TINAG, TM4SF5, TMC4, TMEM116, TMEM125, TMEM132A, TMEM150C, TMEM174, TMEM176A, TMEM207, TMEM213, TMEM37, TMEM45A, TMEM45B, TMEM52B, TMEM59L, TMEM61, TMPRSS2, TOP2A, TOX3, TPPP, TRIL, TRIM10, TRIM15, TRIM50, TRIM63, TROAP, TRPM2, TRPM3, TRPM6, TRPV6, TSHZ2, TSPAN1, TSPAN12, TSPAN33, TST, TUBA4A, TUBB, TXLNB, TYMS, TYRP1, UBE2C, UGT1A6, UGT1A8, UGT2A2, UGT2B10, UGT2B11, UGT2B7, UGT8, UHRF1, UMOD, UNC5B, UNC5CL, UPB1, UPP2, USH1C, VASH1, VAV3, VDR, VEPH1, VIL1, VTCN1, VWCE, VWF, WDR72, WFDC2, WNK4, WWC1, ZDHHC11, ZNF157, ZNF469, ZNF730

Column: 41598_2022_22925_MOESM2_ESM.xlsx-common_GENE_between_total_lit-LiteratureGene_GSE66405_intersect
Caption: Supplementary Information
Genes (55): AGT, AOC1, AQP1, BASP1, BHMT, BIRC5, BUB1, BUB1B, CCNB2, CCND2, CDH1, CLDN10, COL5A1, COL5A2, COL6A3, CRABP2, CRB3, CTHRC1, EGF, ELF3, ERBB3, EYA1, EZH2, FBP1, FGFR3, HDGF, HLA-A, HNF1A, HSD11B2, HSPA2, IGF2, KRT7, LAMA4, LYPD1, MAOA, MAP1B, MEIS1, MST1, MUC1, NCAM1, NNAT, PAH, PLCG2, RAB17, RAB25, RBP1, RGMA, SDC1, SIX1, SIX2, SLC22A2, TPX2, TRAIP, VCAN, VEGFA

Column: 41598_2022_22925_MOESM2_ESM.xlsx-common_GENE_between_total_lit-LiteratureGene_all
Caption: Supplementary Information
Genes (289): ABI2, ACP5, AGT, AMER1, ANGEL2, AOC1, APC, AQP1, ARPC5, AURKA, AXIN2, AXL, BARX2, BASP1, BAX, BCL2, BCL2L1, BHLHE40, BHMT, BIRC5, BLCAP, BMP4, BMP7, BRAF, BRCA1, BRCA2, BSG, BUB1, BUB1B, CARS1, CASP1, CASP4, CASP8, CCL5, CCNB2, CCND1, CCND2, CCNE1, CCNO, CD59, CD70, CD81, CD9, CDA, CDC20, CDC25A, CDH1, CDH13, CDH6, CDK1, CDK2, CDK5, CDK6, CDKN1A, CDKN1C, CDKN2A, CDKN2B, CHD7, CIDEB, CITED1, CLDN1, CLDN10, CLDN6, CLINT1, CLPB, COL4A1, COL4A2, COL5A1, COL5A2, COL6A3, CORO1A, CPVL, CRABP2, CRB3, CTCF, CTCFL, CTHRC1, CTNNA1, CTNNB1, DCLRE1A, DDR2, DDX24, DICER1, DLK1, DNMT3A, DSP, DUOX1, E2F3, ECPAS, EGF, EGFR, ELF3, ELN, ERBB2, ERBB3, EVPL, EYA1, EZH2, FAS, FBP1, FGF2, FGF8, FGFBP1, FGFR1, FGFR3, FN1, FOSL1, FOXC1, FOXM1, FYRD1, FZD3, G0S2, GAS1, GOLPH3, GPC3, GRHL2, HBEGF, HDAC7, HDGF, HGF, HIPK1, HLA-A, HNF1A, HNF4A, HOXA11, HOXA3, HOXA4, HOXA5, HOXA6, HOXC9, HPGD, HSD11B2, HSPA2, HSPA4, HUS1, ID1, ID4, IFNAR2, IGF1R, IGF2, IGFBP2, IGFBP4, IL6, ING1, IRF6, ITGA2, KLHL42, KNTC1, KRT7, LAMA4, LDB1, LGALS4, LRP1, LRP2, LTF, LYPD1, MAOA, MAP1B, MAP2K1, MAP4K4, MAPK7, MAPK8IP1, MCL1, MCM2, MEIS1, MEIS2, MEOX1, MEST, MET, MIER1, MIF, MLF1, MMP14, MMP2, MPP2, MRE11, MSH3, MST1, MTDH, MUC1, MYC, MYCN, NCAM1, NCAPH, NCOA6, NES, NGFR, NKRF, NNAT, NOL10, NOS3, NOTCH1, NTRK1, NTRK2, OLFM2, ORC5, P2RY1, PAH, PARP12, PAX2, PAX4, PAX8, PCNA, PDGFA, PHB1, PHLDA2, PKP4, PLCG2, POU5F1, PPP1R15B, PPP1R9B, PRG2, PRKD3, PRRG4, PSMB2, PSMC2, RAB17, RAB25, RAB3GAP2, RASSF1, RBP1, RGMA, RGS16, RHOB, RNF11, RNF8, RPS27L, RRM2, RTL1, SACK1D, SALL4, SCGB3A1, SCML2, SDC1, SET, SFRP1, SIX1, SIX2, SLC22A2, SLC67A1, SMARCB1, SOD1, SOD3, SORCS2, SPC25, SPP1, SPRY4, STAT1, STK10, STMN1, STRA6, SUGP1, SUPT5H, TCIRG1, TESK1, TGFBR2, THBS1, TIMP1, TIMP3, TMEFF1, TMEM63A, TNFRSF10A, TNFRSF10B, TNFRSF21, TP53, TP73, TPX2, TRADD, TRAF4, TRAIP, TRIM14, TRIM28, TTN, UBAP1, UBLCP1, USP3, UTP15, VCAN, VEGFA, VPS28, WASF3, WNT5B, WT1, WWP1, YAP1, YY1, ZEB1, ZNF205, ZSWIM8

Column: 41598_2022_22925_MOESM2_ESM.xlsx-common_GENE_between_total_lit-GSE66405_all
Caption: Supplementary Information
Genes (843): A1CF, ABAT, ABCB1, ABCC2, ACADL, ACADSB, ACAT1, ACE2, ACMSD, ACOT11, ACP3, ACSF2, ACSL1, ACSM2B, ACSM3, ACSS1, ACY1, ACY3, ADA, ADD2, ADGRF5, ADGRV1, ADH6, AFF3, AFM, AFP, AGMAT, AGT, AGXT2, AIF1L, AK4, AKR7A3, ALB, ALDH1L1, ALDH4A1, ALDH6A1, ALDH8A1, ALDOB, AMBP, ANGPTL3, ANK3, ANKRD2, ANPEP, ANTXR1, ANXA9, AOC1, AOX1, AP1M2, APBA2, APOC1, APOH, APOM, AQP1, AQP2, AQP3, AQP6, AQP7, ARG2, ARHGEF16, ARHGEF28, ARL4D, ASB15, ASB9, ASPA, ASPG, ASPM, ASS1, ATP12A, ATP1A1, ATP1A4, ATP1B1, ATP6V0A4, ATP6V0D2, ATP6V1B1, ATP6V1G3, AVPR1A, AZGP1, B4GALNT4, BAIAP2L2, BASP1, BBOX1, BDH1, BDKRB2, BHMT, BHMT2, BIRC5, BLM, BLNK, BMPER, BSND, BSPRY, BUB1, BUB1B, C1QB, CA10, CA12, CA2, CA4, CABP1, CACNA1G, CALB1, CAPN12, CAPN13, CASR, CASZ1, CBX2, CBX7, CCDC136, CCDC3, CCDC80, CCDC88A, CCNB2, CCND2, CD276, CD79A, CDC45, CDC50B, CDCA2, CDCA5, CDCA7, CDCA8, CDH1, CDH11, CDH16, CDH2, CDHR5, CDKL1, CDKN3, CEACAM1, CENPA, CENPE, CENPF, CENPU, CENPW, CEP170, CEP55, CERS1, CGN, CGNL1, CHCHD10, CHDH, CHST1, CISH, CKB, CKMT1A, CKMT2, CLCN5, CLCNKA, CLCNKB, CLDN10, CLDN14, CLDN16, CLDN19, CLDN2, CLDN7, CLDN8, CLEC18B, CLEC3B, CLIC5, CLMN, CLNK, CLRN3, CLTRN, CMTM3, CMTM4, CNTNAP2, CNTNAP3B, COBL, COBLL1, COL13A1, COL14A1, COL1A1, COL2A1, COL3A1, COL4A3, COL4A4, COL5A1, COL5A2, COL6A2, COL6A3, COL6A6, COLEC12, COMTD1, CPEB4, CPT1A, CPT1C, CPXM1, CRABP2, CRB3, CRHBP, CRIPTO, CRYAB, CRYL1, CRYM, CRYZ, CTHRC1, CTXN3, CUBN, CWH43, CXCL14, CXCR4, CYB5A, CYFIP2, CYP24A1, CYP2B6, CYP3A7, CYP4A11, CYP4A22, CYP4F3, CYP8B1, CYS1, CYSTM1, DAO, DCDC2, DCXR, DDAH1, DDC, DEFB1, DHDH, DHRS4L2, DIO1, DMGDH, DMTN, DNASE1, DNASE1L3, DPYS, DPYSL4, DTL, DUSP9, E2F2, E2F7, ECHS1, EFHD1, EGF, EHF, EHHADH, ELF3, ELF5, ELMO3, ELOVL2, ELOVL7, EMCN, EMX1, ENAH, ENC1, EPB41L4B, EPHX2, EPS8L2, ERBB3, ERBB4, ERICH4, ERP27, ESRP2, ESRRA, ETNK2, ETV1, EXPH5, EYA1, EZH2, F11, F2RL1, FA2H, FABP1, FABP3, FABP5, FAIM2, FAM110C, FAM151A, FAM3B, FANCA, FBLIM1, FBLN1, FBN2, FBP1, FBXO2, FCN3, FGD4, FGF1, FGF9, FGFR3, FKBP10, FKBP7, FMO1, FMO4, FMO5, FMOD, FOLR1, FOLR2, FOLR3, FOXI1, FOXQ1, FRMD3, FSCN1, FTCD, FUT6, FXYD2, FXYD3, FXYD4, FZD7, G6PC1, GABARAPL1, GAD1, GADD45A, GAL3ST1, GALNT14, GATA2, GATA3, GATM, GCGR, GDA, GDF1, GDF15, GGACT, GGT1, GGT6, GGTLC1, GGTLC2, GINS2, GJC1, GLDC, GLI2, GLI3, GLIPR1, GLIPR2, GLRX, GLS, GLYAT, GOLT1A, GOT1, GP2, GPC2, GPC5, GPD1, GPR160, GPRC5B, GPX3, GRAMD1C, GRB14, GRID2IP, GSTA2, GSTA5, GSTM3, GTSE1, GXYLT2, H2AC13, H2AC17, H2BW2, H3C10, H3C15, H3C2, H3C4, HAAO, HAO2, HAPLN3, HAS2, HDGF, HEPACAM2, HGD, HJURP, HK2, HLA-A, HLF, HMCN1, HMGCS2, HNF1A, HOGA1, HPD, HPN, HRG, HS6ST2, HSD11B2, HSPA12A, HSPA2, HTR2B, HYAL1, IDNK, IGF2, IHH, IL13RA2, IMPA2, INPP5J, IQGAP3, IRX1, IRX2, IRX5, ISLR, ITGB3, ITGB6, ITGB8, ITLN1, IYD, KCNG1, KCNH6, KCNIP4, KCNJ1, KCNJ10, KCNJ13, KCNJ15, KCNJ16, KCNJ3, KCNK2, KCNK5, KCNQ1, KDF1, KHK, KIF12, KIF13B, KIF14, KIF15, KIF16B, KIF1A, KIF26B, KIF2C, KIF4A, KL, KLHL3, KLK1, KMO, KNG1, KRT7, KRTAP19-8, KRTAP5-8, L1CAM, LAD1, LAMA4, LAMP5, LDHD, LGALS1, LGALS2, LGSN, LHFPL2, LHX1, LIPC, LLGL2, LMNB1, LMNTD2, LNX1, LOXL2, LPIN3, LRATD2, LRFN5, LRRC17, LRRN1, LSP1, LTBP1, LY6H, LYPD1, LZTS1, LZTS3, MACC1, MAGED4B, MAGEL2, MAGIX, MAL, MAL2, MAOA, MAOB, MAP1B, MAP7, MAPT, MARCKS, MARCKSL1, MARVELD1, MCCD1, MDK, MECOM, MEIS1, MELK, MEX3B, MFAP2, MFAP3L, MIA2, MIOX, MKI67, MLLT11, MLXIPL, MME, MMP11, MMP23B, MMP24, MND1, MOGAT1, MPC1, MPPED2, MRC2, MS4A4A, MSRA, MST1, MT1A, MT1B, MT1E, MT1F, MT1G, MT1H, MT1M, MT1X, MTURN, MUC1, MUC15, MUC20, MUC6, MYB, MYL3, MYOM3, NAPSA, NAT8, NCAM1, NCCRP1, NDC80, NDRG1, NEBL, NEDD4L, NELL1, NFATC4, NHERF4, NMU, NNAT, NPHS1, NPHS2, NPNT, NPR3, NPTX2, NQO2, NR0B2, NR1H4, NR1I3, NTM, NTN4, NTNG1, NUAK2, NUSAP1, OGDHL, OIP5, OLFM4, OLFML2B, OLIG1, OR5L2, OVOL1, OVOL2, OXER1, PAH, PALM3, PANK1, PAQR5, PARD6B, PBLD, PCCA, PCDH1, PCDH18, PCK1, PCK2, PCLAF, PCOLCE2, PCP2, PDE10A, PDE8B, PDGFRL, PDLIM3, PDZK1, PDZK1IP1, PEBP1, PEPD, PERP, PGF, PHYH, PI16, PIANP, PIF1, PIGR, PIPOX, PLA2G7, PLA2R1, PLCD4, PLCG2, PLCL1, PLEKHA5, PLG, PLIN4, PLIN5, PNP, PNPLA3, PODXL, PPARA, PPARGC1A, PPP1R18, PPP1R1A, PRAME, PRC1, PRDM16, PRKCB, PROC, PRODH2, PROM2, PRR15L, PRR35, PRSS8, PTGER1, PTGER3, PTGFR, PTGFRN, PTGIS, PTGS1, PTH1R, PTPRO, PTPRQ, PTTG1, PTTG2, PVALB, PXDN, PYCR1, RAB11FIP5, RAB17, RAB25, RAB3IP, RAD51, RALYL, RANBP3L, RAPGEF3, RASAL1, RASD1, RASSF2, RBKS, RBM47, RBP1, RBP4, RBP5, RCAN2, RDH12, REEP6, REN, RETREG1, RGMA, RGN, RGS4, RHBG, RHCG, RHPN2, RNF152, RNF175, RNF183, RNF186, ROR2, RORC, RRAD, RSPO3, S100A14, S100A2, S100A6, SACK1B, SACS, SAMD12, SCD, SCD5, SCG5, SCGB1D1, SCGB1D2, SCIN, SCNN1A, SCNN1B, SCNN1G, SDC1, SDC4, SERPINA5, SERPINA6, SFRP2, SGK2, SH3GL2, SHANK2, SHMT1, SIAE, SIM1, SIX1, SIX2, SKA3, SLC12A1, SLC12A3, SLC13A1, SLC13A3, SLC16A12, SLC16A4, SLC16A5, SLC16A7, SLC16A9, SLC17A1, SLC17A3, SLC19A3, SLC1A1, SLC22A11, SLC22A12, SLC22A13, SLC22A2, SLC22A6, SLC22A7, SLC22A8, SLC23A1, SLC23A3, SLC25A23, SLC25A4, SLC26A4, SLC26A7, SLC26A9, SLC27A2, SLC28A1, SLC30A2, SLC30A3, SLC34A1, SLC34A3, SLC36A2, SLC38A11, SLC39A5, SLC3A1, SLC44A3, SLC44A4, SLC47A1, SLC47A2, SLC4A1, SLC4A11, SLC4A4, SLC4A9, SLC52A3, SLC5A10, SLC5A11, SLC5A2, SLC5A3, SLC6A12, SLC6A13, SLC6A19, SLC7A11, SLC7A7, SLC7A9, SLC8A1, SLCO4C1, SMIM24, SMIM5, SMTNL2, SNCAIP, SORD, SOST, SOSTDC1, SOWAHA, SOX11, SOX6, SPINK1, SPINT1, SPNS2, SPR, SPTBN2, SPTLC3, SPX, SSTR2, ST6GAL2, ST8SIA4, SUGCT, SULT1C2, SUSD2, SYNE2, SYT1, SYT13, TACSTD2, TCEA3, TCF4, TEK, TET1, TFAP2B, TFCP2L1, TGFB3, THSD7A, TINAG, TM4SF5, TMC4, TMEM116, TMEM125, TMEM132A, TMEM150C, TMEM174, TMEM176A, TMEM207, TMEM213, TMEM37, TMEM45A, TMEM45B, TMEM52B, TMEM59L, TMEM61, TMPRSS2, TOP2A, TOX3, TPPP, TPX2, TRAIP, TRIL, TRIM10, TRIM15, TRIM50, TRIM63, TROAP, TRPM2, TRPM3, TRPM6, TRPV6, TSHZ2, TSPAN1, TSPAN12, TSPAN33, TST, TUBA4A, TUBB, TXLNB, TYMS, TYRP1, UBE2C, UGT1A6, UGT1A8, UGT2A2, UGT2B10, UGT2B11, UGT2B7, UGT8, UHRF1, UMOD, UNC5B, UNC5CL, UPB1, UPP2, USH1C, VASH1, VAV3, VCAN, VDR, VEGFA, VEPH1, VIL1, VTCN1, VWCE, VWF, WDR72, WFDC2, WNK4, WWC1, ZDHHC11, ZNF157, ZNF469, ZNF730
